Paper: PMC11142736
Gene lists read by software from the paper's tables and supplementary files (Rummagene). Names were converted to human gene symbols, whatever the organism studied; row order is not kept.

Column: jci-134-178915-s136.pdf-0-VHL
Genes (11): PTEN, PBRM1, MTOR, ATM, KDM5C, BAP1, ARID1A, TP53, TSC1, SMARCB1, SETD2

Column: jci-134-178915-s136.pdf-2-Unnamed_0
Genes (10): PBRM1, PTEN, ARID1A, SETD2, KDM5C, TP53, NF2, VHL, BAP1, TSC1
